Gene lists read by software from the paper's tables and supplementary files (Rummagene). Names were converted to human gene symbols, whatever the organism studied; row order is not kept.

Genes (976): ABHD14B, ABHD17A, ABRACL, ACAD9, ACADL, ACAT2, ACKR3, ACOT13, ACOT7, ACSL1, ACTA2, ACTN1, ACTR2, ACTR3, ACVR1, ACVR2B, ACYP2, ADAM12, ADAMTS9, ADD3, ADGRL2, ADSS2, AFDN, AGO1, AGPAT5, AGRN, AHCY, AIF1L, AIG1, AK2, AKAP12, AKAP9, AKR1D1, ALCAM, ALDH1A2, ALDH9A1, AMD1, AMN1, AMT, ANGPT2, ANK3, ANKRD11, ANO3, ANPEP, ANXA2, ANXA5, AP1S3, AP3S2, AP5M1, AP5S1, APCDD1, APLN, APLNR, APLP2, APOA1, APOC3, APOH, APP, ARAP3, ARHGAP11B, ARHGAP8, ARHGDIA, ARHGDIB, ARHGEF12, ARID3A, ARL4C, ARL6, ARPC1A, ARPC1B, ASNS, ASPM, ATF4, ATIC, ATP1A1, ATP1B1, ATP1B3, ATP2B1, AXIN2, AXL, B2M, BAG3, BAK1, BAMBI, BASP1, BBIP1, BCL2L10, BIN1, BIRC5, BMP2, BMP4, BMP5, BMPER, BMS1, BRD3, BRD7, BRI3, BTF3L4, BTG1, BTG2, BTNL2, BZW2, C15orf61, C1orf216, CA10, CA2, CA9, CADM1, CALD1, CALML4, CANX, CAPN11, CAPSL, CAPZA1, CARHSP1, CASTOR2, CAT, CAVIN4, CBLB, CCDC28A, CCDC47, CCN3, CCND1, CCT2, CCT4, CCT5, CCT6A, CCT8, CD164, CD24, CD248, CD34, CD47, CD81, CD99, CDC20, CDC25B, CDC6, CDCA3, CDCA7L, CDH1, CDH11, CDH2, CDH20, CDH5, CDK1, CDK2AP1, CDK6, CDON, CDV3, CDX2, CDX4, CENPF, CENPW, CENPX, CERCAM, CFC1, CFD, CGN, CHCHD1, CHIC1, CHRD, CHST15, CITED4, CKAP2, CKB, CLDN1, CLDN3, CLEC19A, CLSTN1, CMIP, CMTM8, CNMD, CNN2, CNN3, CNOT7, CNTN2, COBLL1, COL1A1, COL3A1, COL4A1, COL5A1, COL9A2, COLEC12, COMTD1, CORO1C, COTL1, CPNE2, CPNE3, CPZ, CRELD1, CRIP1, CRMP1, CSRP1, CSRP2, CST3, CTDSPL, CTH, CTSA, CTSC, CTSV, CXCL12, CXCL14, CXCR4, CXXC5, CYBA, CYP1B1, CYP26A1, CYP51A1, DAAM1, DACH1, DAG1, DAP, DAZAP1, DBX2, DCAF13, DCBLD2, DDR1, DDTL, DDX27, DGCR6, DGUOK, DHCR24, DHRS11, DHRS3, DIPK2B, DIS3L2, DIXDC1, DKK3, DLD, DLL1, DLX5, DMD, DNAJA1, DNAJA2, DNAJC1, DNAJC2, DNAJC9, DPCD, DPYSL2, DPYSL3, DPYSL4, DRAXIN, DSP, DST, DUSP14, DUSP4, DUSP5, DUSP6, DUSP7, DUT, DYNLL2, DYNLT1, EAF2, EBNA1BP2, ECRG4, EFEMP1, EFNB1, EGFL7, EHD3, EIF1AX, EIF2AK1, EIF2S1, EIF2S2, EIF3J, EIF4E, EIF5B, EIF6, ELAVL4, ELK3, ELOVL1, ELOVL5, EMB, EML4, EMX2, ENG, ENHO, ENPP2, EOGT, EPCAM, EPHA1, EPHB1, EPHX2, ERBB3, ERGIC2, ESRP2, ETS1, ETV6, EVX1, EWSR1, EXD3, EZR, F2RL1, FAAP24, FABP3, FABP5, FABP7, FADS2, FAM171B, FAM177A1, FAM3C, FAM53A, FAM89A, FARP1, FARSB, FBLIM1, FBLN1, FBLN2, FDFT1, FDPS, FGB, FGF10, FGF18, FGF19, FGF8, FGFR1, FGFR2, FGFR3, FGFRL1, FGR, FHL3, FIBIN, FKBP11, FKBP4, FLI1, FLOT1, FLT4, FMOD, FN1, FOXA1, FOXA2, FOXC2, FOXD3, FRZB, FST, FSTL1, FXR1, FZD3, GADD45A, GADD45B, GAL, GALNT1, GAP43, GAS6, GATA2, GATA4, GATA5, GATA6, GCAT, GCHFR, GCNT1, GDF3, GDPD5, GFM1, GFRA1, GFRA2, GJA1, GJB1, GLB1, GLI1, GLI2, GLIPR2, GLUL, GMNN, GNAI2, GNAO1, GNB1, GNG10, GNG2, GNG4, GNS, GPC1, GPC4, GPI, GPM6B, GPRC5C, GPX1, GREB1, GRK3, GSTM2, GUCA2B, GXYLT1, HADHA, HAND2, HAPLN1, HAPLN3, HDAC7, HDDC2, HDGFL3, HELLS, HES4, HES5, HHEX, HIC2, HIKESHI, HK1, HLX, HMGB2, HMGCR, HMGN1, HMGN4, HNRNPU, HOXA4, HOXA5, HOXA6, HOXA7, HOXA9, HOXB1, HOXB4, HOXB5, HOXB7, HOXB8, HOXB9, HOXC8, HOXD4, HOXD8, HPCAL1, HSPA2, HSPA9, HSPB1, HSPB9, HSPH1, HVCN1, HYOU1, IAH1, ID1, ID2, ID3, ID4, IER3IP1, IGF1R, IGFBP2, IGFBP4, IGFBP5, IGSF21, IL17RD, IMPDH2, INCENP, INPP5A, INSIG1, IPO5, IRF6, IRX1, ISOC2, ITGA3, ITGAV, ITGB1, ITGB5, ITPR2, JAGN1, JAM3, JARID2, JCAD, JUN, JUP, KANK1, KARS1, KDM3A, KDR, KIAA1671, KIDINS220, KIF1A, KIF23, KIF26A, KIF4B, KLF15, KLF6, KLHL18, KLHL9, KPNA2, KPNB1, KRAS, KRT14, KRT18, KRT24, KRT7, LAMB1, LAMP1, LAPTM4A, LAPTM4B, LARP7, LARS1, LASP1, LBR, LBX2, LDB2, LDHA, LEF1, LFNG, LGALS2, LGMN, LHFPL6, LHX1, LIMD2, LIMK2, LIMS1, LIN28A, LLPH, LMO1, LMO2, LMO4, LPL, LRIG3, LRPAP1, LRPPRC, LRRN1, LRRN4, LSM3, LSM5, LSS, LTA4H, LTBP1, LTO1, LUM, LY6E, LY86, LZTS1, MACF1, MAD1L1, MAD2L1, MAFB, MAGI1, MAGI3, MAK16, MANF, MAP1B, MARCKS, MARCKSL1, MB21D2, MBNL1, MCAM, MCF2L, MCM5, MCM6, MCRIP2, MCTS1, MDN1, MEIS1, MEIS2, MEMO1, MEOX1, MESP1, METRNL, METTL6, MEX3A, MEX3B, MFAP2, MFGE8, MID1IP1, MIDN, MIMS2, MLLT3, MMD, MMP2, MNX1, MOXD1, MPDZ, MPZL3, MRAS, MRPL27, MRPL40, MRPS10, MRPS11, MRPS18A, MRTO4, MSGN1, MSH6, MSL1, MSMO1, MSN, MSX1, MSX2, MT3, MT4, MTHFD1, MTRF1, MTSS2, MTURN, MVB12B, MVD, MVK, MYC, MYCN, MYH9, MYL4, MYL9, MYLIP, MYLK, MYO3A, NAA40, NASP, NAV2, NAXE, NBL1, NCAM1, NCBP2, NCOR2, NDE1, NDUFA5, NDUFAF1, NDUFS4, NET1, NFASC, NHERF1, NHP2, NHSL3, NIP7, NKAIN2, NKAIN4, NKX6-2, NMRK2, NOP58, NOTCH1, NOTO, NOXO1, NPM3, NPR3, NPY, NR2F2, NRIP1, NRN1L, NRP1, NSG1, NSG2, NTM, NTN3, NTPCR, NUCB2, NUSAP1, OAF, OAT, OLFM1, OLFML3, OPA3, OPTC, ORAI3, OSR1, OTUD6A, P4HA2, P4HB, PADI3, PAICS, PAK1, PAK4, PALD1, PARD3B, PARP1, PARP16, PAX2, PAX6, PAX7, PBX3, PCBD1, PCBD2, PCBP4, PCNA, PCSK5, PDCD2, PDCD4, PDGFA, PDIA4, PDIA5, PDLIM1, PDLIM7, PDZK1IP1, PELI2, PFKP, PGRMC1, PHB1, PHLDA2, PHLDB2, PIP4K2A, PIP4P2, PITX2, PKLR, PKP4, PLA2G7, PLIN4, PLK1, PLOD2, PLPBP, PLPP1, PLPP3, PLPPR3, PLS3, PMP22, PMVK, PNRC1, PODXL, POMC, POP5, POSTN, PPDPF, PPFIBP1, PPIC, PPP2R5A, PRDX4, PRELID1, PROS1, PRR5, PRRX1, PRTG, PRXL2A, PSMA7, PSMB1, PSMD1, PSMD10, PTGDS, PTGR3, PTK7, PTN, PTPRG, PTS, PTTG2, PUM3, PYCR1, QDPR, QSOX1, RAB4A, RAB7A, RACGAP1, RAE1, RAI14, RALB, RANBP1, RAP1B, RARA, RARB, RARRES1, RARRES2, RASD1, RASGRP3, RASSF1, RBIS, RBM24, RBM38, RBMS1, RBPMS2, RCHY1, RCL1, RDH10, RFC2, RFFL, RGMA, RGN, RHOB, RHOBTB2, RHOU, RND2, RNF122, RNF130, RNH1, RPIA, RPN1, RPS27L, RRBP1, RRM1, RRM2, RRP1B, RSL1D1, RSL24D1, RSPO3, RUVBL1, RWDD1, S100A1, S100A10, S100A11, S100A6, S1PR1, SALL1, SALL4, SAT1, SCD, SCD5, SCIN, SCRN1, SDC2, SEC23B, SEC61A1, SEC62, SEH1L, SEMA3A, SEMA3B, SEMA3D, SEMA3F, SEMA6A, SEPTIN11, SEPTIN9, SERPINE2, SERPINH1, SERTM1, SFRP1, SFRP2, SFT2D1, SH3BGRL3, SH3KBP1, SHE, SHH, SHISA2, SHROOM4, SIK1, SIKE1, SIPA1L2, SIX1, SKA2, SKAP2, SLBP, SLC16A1, SLC16A9, SLC18B1, SLC19A1, SLC25A22, SLC25A36, SLC29A1, SLC35E3, SLC5A6, SLIT1, SLIT3, SMAD5, SMAD6, SMAGP, SMARCA5, SMC2, SMCO4, SMIM3, SMOC1, SMTN, SNAI1, SNRPN, SOSTDC1, SOX1, SOX10, SOX11, SOX17, SOX18, SOX21, SOX9, SP5, SP8, SPARC, SPINK5, SPON1, SPRY2, SPSB4, SPTAN1, SPTBN1, SQLE, SREK1IP1, SRGAP1, SRXN1, SSB, SST, ST3GAL1, STK10, STK26, STK38L, STRA6, STX7, SUCLA2, SURF4, SUV39H2, SVIL, SYNCRIP, SYT11, TAL1, TBC1D8, TBL1XR1, TBX22, TBX6, TBXT, TCEA2, TCF12, TCF15, TCF3, TCF7L2, TCP1, TENM3, TESC, TF, TFAP2A, TGFB2, TGFBI, TGM2, TIAM2, TIMM17B, TIMM50, TIMM8A, TIMP3, TJP2, TK1, TLCD2, TLE4, TLE5, TMED3, TMEM100, TMEM132A, TMEM167A, TMEM243, TMEM263, TMEM35A, TMEM35B, TMEM47, TMEM64, TMLHE, TNFAIP1, TNFRSF19, TNFRSF21, TNFSF10, TNNC1, TOP2A, TP53BP2, TPM1, TPM2, TPM4, TPP1, TPX2, TRARG1, TRIM71, TSKU, TSPAN13, TSPAN18, TSPAN6, TSPAN8, TTC36, TUBA1A, TUBA3E, TUBAL3, TUBB2B, TUBB3, TUBB4B, TUBB6, TWF1, TWF2, TWIST1, UBE2E1, UBE2K, UBE2N, UCHL1, UCHL5, UCK1, UFSP2, UGDH, UHRF1, UNC5B, UPK1B, VCAN, VIM, VOPP1, WAS, WBP1L, WDR1, WDR3, WEE1, WIF1, WLS, WNT1, WNT3A, WNT4, WNT5A, WNT5B, WNT6, XPA, YARS1, YEATS4, YTHDF2, YWHAG, YWHAH, ZEB2, ZFHX3, ZFHX4, ZFPM1, ZIC1, ZNF385C, ZNF423, ZNF503, ZNF521, ZYX
Column: 41586_2024_8332_MOESM4_ESM.xlsx-main_clusters-Gene

Genes (10): ATP5PB, BMP4, CDX2, CHRD, GAPDH, HAND1, NODAL, NOTO, SOX17, WNT3A
Column: 41586_2024_8332_MOESM5_ESM.xlsx-Sheet1-Gene

Genes (13): FOXA2, FOXC2, HAND1, LEF1, NKX6-1, OLIG2, SHH, SNAI1, SOX1, SOX17, SOX2, TBX6, TBXT
Column: 41586_2024_8332_MOESM6_ESM.xlsx-Sheet1-Gene

Paper: PMC11735409
